Gene lists read by software from the paper's tables and supplementary files (Rummagene). Names were converted to human gene symbols, whatever the organism studied; row order is not kept.

Genes (2184): A1CF, A2M, AAMDC, AARS1, ABAT, ABCA12, ABCB1, ABCC1, ABCC9, ABCD3, ABCG2, ABI3, ABO, ACAA1, ACAA2, ACADM, ACADS, ACADSB, ACAP1, ACAT1, ACER2, ACKR1, ACKR2, ACKR4, ACO2, ACOT11, ACOT13, ACOT8, ACOT9, ACOX1, ACOX2, ACP3, ACP5, ACSF2, ACSL1, ACSL4, ACSM3, ACSS2, ACTN1, ACVR1, ACVR1B, ACVR1C, ACVR2A, ADA, ADA2, ADAM12, ADAM19, ADAM28, ADAM8, ADAM9, ADAMTS1, ADAMTS12, ADAMTS2, ADAMTS4, ADAMTS5, ADAMTS9, ADAMTSL1, ADARB1, ADCY9, ADD3, ADH1C, ADH6, ADIRF, ADM, AEBP1, AFG3L2, AGFG2, AGL, AGMAT, AGPAT2, AGPAT4, AGRN, AGT, AGTRAP, AHCYL2, AHNAK2, AHR, AIF1, AIFM3, AIM2, AK3, AKAP1, AKAP19, AKAP5, AKAP7, AKAP9, AKIRIN2, AKR1B1, AKR1B10, AKR1C3, AKT3, ALAD, ALDH18A1, ALDH1A2, ALDH1L2, ALDH5A1, ALDH6A1, ALOX5, ALOX5AP, ALPI, ALPK2, ALPL, ANGPT2, ANGPTL2, ANGPTL4, ANK3, ANKDD1B, ANKH, ANKMY2, ANKRD22, ANKRD36, ANKRD36C, ANKRD44, ANKRD9, ANKS4B, ANLN, ANO10, ANO5, ANPEP, ANTXR1, ANXA1, ANXA13, ANXA5, ANXA6, AOC1, AP3S2, AP5M1, APBA1, APBB1IP, APCDD1, APLNR, APLP2, APOBEC3B, APOBEC3G, APOL1, APOL2, APOL3, APOL4, APPL1, APPL2, AQP11, AQP3, AQP7, AQP8, AQP9, AREG, ARFGAP3, ARHGAP15, ARHGAP24, ARHGAP25, ARHGAP29, ARHGAP30, ARHGAP35, ARHGAP42, ARHGAP44, ARHGAP9, ARHGDIB, ARHGEF37, ARHGEF6, ARID5A, ARL4C, ARMCX2, ARPC1B, ARPIN-AP3S2, ARRB1, ARSD, ART3, ARV1, ASAP1, ASB13, ASPA, ASPHD2, ASRGL1, ASS1, ASTE1, ATG4D, ATM, ATOH1, ATP10D, ATP11A, ATP13A4, ATP1B3, ATP23, ATP2B1, ATP2B4, ATP2C2, ATP8B1, ATP8B2, ATP9A, ATPAF1, AUH, AZGP1, B3GALT1, B3GNT8, B4GALNT2, BACE2, BAG2, BAIAP2L2, BANK1, BASP1, BATF, BATF2, BCAS1, BCAT1, BCAT2, BCL2A1, BCL2L10, BCL2L14, BCL3, BCL6, BCL6B, BDH1, BEST2, BEST4, BGN, BHLHA15, BHLHE40, BICC1, BIN2, BIRC3, BKGD, BLM, BLOC1S1, BLVRA, BMAL2, BMP2K, BMP3, BNIP3, BNIP5, BPHL, BPNT1, BRCA2, BRINP3, BSG, BST2, BTBD3, BTD, BTK, BTLA, BTN3A1, BTN3A2, BTN3A3, BTNL8, BUB1, BZW2, C1QA, C1QB, C1QC, C1R, C1S, C1orf115, C1orf162, C1orf21, C1orf210, C2, C3, C3AR1, C4A, C4BPA, C4BPB, C5AR1, C5orf52, C6orf136, C9orf152, CA1, CA12, CA2, CA7, CABLES1, CACNA2D1, CADM1, CALCRL, CALD1, CALU, CAMK1D, CAMK2D, CAMK2N1, CAPN13, CAPN5, CAPN9, CARD11, CARD16, CARD6, CARD8, CASD1, CASP1, CASP10, CASP4, CASP5, CASP6, CAT, CATSPERB, CAV1, CAV2, CAVIN1, CAVIN3, CBFB, CBLC, CCDC102B, CCDC112, CCDC144A, CCDC167, CCDC3, CCDC69, CCDC80, CCDC88A, CCL11, CCL18, CCL19, CCL2, CCL20, CCL22, CCL24, CCL3, CCL4, CCN1, CCN2, CCN4, CCNB1, CCNG1, CCNJL, CCR1, CCR2, CCR4, CCR6, CCR7, CD109, CD163, CD177, CD180, CD19, CD1C, CD2, CD22, CD226, CD248, CD27, CD274, CD28, CD2AP, CD300A, CD34, CD37, CD38, CD3D, CD3G, CD4, CD40, CD44, CD48, CD5, CD52, CD53, CD55, CD68, CD69, CD72, CD74, CD79A, CD80, CD82, CD84, CD86, CD9, CD93, CDC14A, CDC20, CDC25B, CDC42EP2, CDC6, CDH11, CDH17, CDH3, CDH5, CDH6, CDHR1, CDHR5, CDK14, CDK20, CDKL1, CDKN2B, CDS1, CDX2, CDYL2, CEACAM7, CEBPB, CEBPD, CEMIP, CENPE, CEP128, CEP135, CEP170, CEP55, CEP70, CEP85L, CERCAM, CERS6, CES2, CES3, CFB, CFH, CFI, CFLAR, CFTR, CGAS, CH25H, CHAC1, CHAD, CHCHD10, CHDH, CHI3L1, CHI3L2, CHL1, CHN1, CHN2, CHP1, CHP2, CHPF, CHPT1, CHRDL2, CHRNA7, CHST11, CHST15, CHSY1, CIPC, CKB, CLCA1, CLCN2, CLDN1, CLDN2, CLDN23, CLDN8, CLEC14A, CLEC1A, CLEC2B, CLEC2D, CLEC4A, CLEC4D, CLEC4E, CLEC7A, CLIC2, CLIP2, CLIP4, CLMP, CLRN3, CLSPN, CLSTN3, CLYBL, CMBL, CMKLR1, CMTM3, CMTM4, CMTM7, CNGA1, CNKSR3, CNN2, CNNM2, CNNM4, CNTN3, COA7, COBL, COL12A1, COL14A1, COL15A1, COL1A1, COL1A2, COL3A1, COL4A1, COL4A2, COL5A1, COL5A2, COL6A1, COL6A2, COL6A3, COQ5, COQ9, CORO1A, COX5B, COX6C, COXFA4L3, CP, CPA6, CPEB3, CPEB4, CPM, CPNE2, CPT1A, CPT2, CPVL, CPXM1, CR1, CRACD, CRAT, CREB3L2, CREB5, CRELD2, CRIP2, CRISPLD2, CROT, CRYL1, CSF2RA, CSF2RB, CSF3R, CSGALNACT1, CSGALNACT2, CSNK1E, CSRNP1, CST7, CTDSPL, CTH, CTLA4, CTPS1, CTSA, CTSB, CTSC, CTSH, CTSK, CTSL, CTSV, CWH43, CXADR, CXCL1, CXCL10, CXCL11, CXCL13, CXCL17, CXCL2, CXCL3, CXCL5, CXCL6, CXCL8, CXCL9, CXCR1, CXCR2, CXCR5, CYBB, CYC1, CYCS, CYGB, CYP27A1, CYP2B6, CYP2J2, CYP2S1, CYP4F12, CYP4X1, CYP7B1, CYRIA, CYSLTR1, CYTH4, CYTIP, CYYR1, DAGLA, DAPP1, DCN, DDAH2, DDC, DDHD1, DDR1, DDR2, DEFA5, DEFA6, DEFB1, DEFB4A, DEFB4B, DEGS1, DENND3, DENND4C, DENND5A, DEPDC7, DEPTOR, DERA, DERL3, DHRS11, DHRS3, DIO2, DIPK2B, DKK3, DLD, DLGAP5, DMBT1, DNAI4, DNAJB11, DNAJB9, DNMBP, DOC2B, DOCK11, DOCK2, DOCK4, DOCK8, DOLPP1, DPP10, DPP4, DPY19L1, DPYD, DPYSL3, DRAM1, DSE, DSG3, DSP, DTX4, DUOX2, DUOXA2, DUSP10, DUSP16, DUSP4, DUSP7, DYRK2, DYSF, E2F5, EAF2, EAPP, EBF1, ECH1, ECI2, ECT2, EDEM1, EDIL3, EDN1, EDN3, EDNRA, EDNRB, EFCAB5, EFEMP1, EFEMP2, EFNA1, EFNA4, EFNA5, EGFL6, EGR2, EGR3, EHD2, EHD3, EHHADH, EIF4EBP2, ELF4, ELK3, ELL2, ELL3, ELMO1, ELOVL5, EMB, EMCN, EML1, EMP3, ENC1, ENDOD1, ENG, ENKUR, ENO2, ENPP1, ENPP2, ENPP5, ENTPD1, ENTPD3, ENTPD5, ENTPD8, ENTREP2, EPB41L1, EPB41L3, EPB41L4B, EPB41L5, EPHA2, EPHX1, EPHX2, EPSTI1, ERBB2, ERBB3, ERG, ERI1, ERMP1, ERRFI1, ESRP1, ETFA, ETFDH, ETHE1, ETS1, ETV5, ETV7, EVI2A, EVI2B, EXPH5, F2R, F2RL1, F2RL2, F3, F5, FABP1, FABP2, FADS1, FADS2, FAHD1, FAIM2, FAM117B, FAM13A, FAM162A, FAM171B, FAM20A, FAM20C, FAM25C, FAM47E, FAM78A, FANCD2, FAP, FAT4, FBLN5, FBN1, FBXO16, FBXO34, FBXO6, FBXW7, FCAR, FCER1G, FCGR2A, FCGR2B, FCGR3A, FCGR3B, FCGRT, FCHSD2, FCN1, FCN3, FCRL2, FCRL3, FCRL5, FDCSP, FER1L6, FERMT2, FERMT3, FEZ1, FFAR2, FGD2, FGD5, FGF2, FGF7, FGFR1, FGFR2, FGFR3, FGR, FHIP1A, FIBIN, FICD, FILIP1L, FKBP10, FKBP11, FKBP14, FLI1, FLNA, FLT1, FMNL1, FMNL3, FMO3, FMO4, FMO5, FN1, FN3K, FNDC3B, FNIP2, FOLH1, FOXM1, FOXN3, FOXO4, FOXP2, FPR1, FPR2, FPR3, FRK, FRMD1, FRRS1, FRY, FST, FSTL1, FTH1, FUT8, FXYD3, FXYD5, FYB1, FYN, FZD5, G0S2, GAB1, GABRA2, GABRP, GAL3ST1, GALM, GALNT12, GALNT2, GBP1, GBP2, GBP4, GBP5, GCNT1, GCNT2, GCOM1, GDE1, GDPD1, GDPD2, GEM, GFPT2, GFUS, GGH, GGT5, GGT6, GHITM, GHR, GIMAP1-GIMAP5, GIMAP2, GIMAP4, GIMAP6, GIMAP7, GIMAP8, GIPC2, GJA1, GJA5, GJB1, GJC1, GLB1L2, GLCCI1, GLI3, GLIPR1, GLIPR2, GLOD5, GLP2R, GLRA2, GLRX, GLT1D1, GLT8D2, GLTP, GMFG, GMPR, GNA11, GNA15, GNAI2, GNB4, GNG11, GNG12, GOLIM4, GON7, GOT1, GPA33, GPC6, GPCPD1, GPD1L, GPR132, GPR137B, GPR141, GPR155, GPR160, GPR176, GPR183, GPR39, GPR4, GPR65, GPR84, GPRC5B, GPX7, GPX8, GRAMD1A, GRAMD1C, GRAMD2B, GRAMD4, GRAP, GRB10, GRHL1, GRHL2, GRHL3, GRINA, GRK3, GRK5, GRTP1, GSAP, GSTA1, GSTM4, GUCA2A, GUCA2B, GUCY1A1, GUCY1B1, GUCY2C, GXYLT2, GYPC, GZMB, GZMK, H2BC18, HADH, HADHA, HADHB, HAPLN3, HAVCR1, HBEGF, HCAR2, HCAR3, HCCS, HCK, HCLS1, HCST, HDAC11, HECW2, HEG1, HELB, HEPACAM2, HGF, HHEX, HHLA2, HID1, HIF1A, HIGD1A, HIGD2A, HIP1, HIVEP2, HK2, HLA-DMA, HLA-DMB, HLA-DOA, HLA-DOB, HLA-DPA1, HLA-DPB1, HLA-DQA1, HLA-DQB1, HLA-DRA, HLA-DRB1, HLA-DRB5, HM13, HMGA2, HMGCL, HMGCS2, HNF1B, HNF4A, HNF4G, HNMT, HOMER1, HOOK1, HOXA7, HPGD, HPSE, HRCT1, HRH2, HS3ST3B1, HSD11B2, HSD17B11, HSD17B2, HSDL2, HSH2D, HSPA13, HSPA5, HSPB8, HSPG2, HTRA1, HYCC1, HYOU1, ICAM1, ICAM2, ICOS, IDO1, IFI16, IFI30, IFI44, IFI44L, IFI6, IFIT3, IFITM1, IFITM3, IFNAR2, IFNG, IFT57, IGF2BP2, IGFBP5, IGFBP7, IGFLR1, IGSF3, IGSF6, IGSF9, IHH, IKBIP, IKZF1, IKZF3, IL10RA, IL11, IL13RA2, IL15RA, IL18R1, IL18RAP, IL1A, IL1B, IL1R1, IL1R2, IL1RAP, IL1RN, IL21R, IL24, IL27RA, IL2RA, IL2RB, IL33, IL33R, IL3RA, IL6, IL6ST, IL7R, ILDR1, IMPA2, INAVA, INHBA, INPP4A, INPP5D, INPP5J, INSC, IQGAP2, IQSEC1, IRAK2, IRAK3, IRF1, IRF4, IRF6, IRF9, ISG20, ISLR, ISX, ITGA2, ITGA4, ITGA5, ITGA8, ITGAL, ITGAM, ITGAV, ITGAX, ITGB2, ITGB3, ITK, ITPKA, ITPR1, ITPRIP, IYD, JAK2, JAK3, JAM2, JAM3, JAML, JAZF1, JUNB, KCNA3, KCNAB2, KCND3, KCNJ15, KCNJ2, KCNK5, KCNN3, KDELR3, KDM4A, KDR, KIAA0040, KIF14, KIF18A, KIF20A, KIF23, KIRREL1, KIT, KLF4, KLF5, KLF7, KLHL5, KLHL6, KLHL8, KLK1, KLK10, KMO, KNG1, KPNA2, KRCC1, KRT20, KRT6B, KRT7, KYNU, LAIR1, LAMA4, LAMA5, LAMB1, LAMB2, LAMC1, LAMC2, LAMP3, LAMTOR4, LAPTM5, LARGE1, LAX1, LBH, LCMT1, LCN2, LCP1, LCP2, LDB2, LDHD, LDLR, LDLRAD3, LEAP2, LEF1, LETM1, LGALS1, LGALS2, LGALS4, LGALSL, LGI2, LGR4, LHFPL6, LIF, LILRA1, LILRA2, LILRA5, LILRB1, LILRB2, LILRB3, LILRB4, LIMA1, LIMK1, LIMS1, LIPG, LIPH, LMBRD1, LMCD1, LMTK2, LNX2, LOX, LOXL2, LPCAT1, LPCAT3, LPGAT1, LPIN1, LPL, LPXN, LRG1, LRP6, LRP8, LRRC1, LRRC19, LRRC31, LRRC32, LRRC66, LRRC75A, LRRC8C, LRRFIP2, LRRK2, LRRN2, LSAMP, LTBP2, LUM, LY6E, LY9, LY96, LYN, LYRM7, LYST, LYZ, MAB21L3, MACIR, MAD2L2, MAGI1, MAGI3, MAML3, MANEA, MANF, MAOA, MAP3K6, MAP3K8, MAP4K1, MAP4K4, MARVELD2, MARVELD3, MASP1, MAST2, MATCAP2, MATN2, MB, MBNL3, MBOAT1, MCAM, MCC, MCOLN2, MCTP1, MCUB, ME1, MEDAG, MEFV, MEI1, MEP1A, MEP1B, MEST, MFAP4, MFGE8, MFNG, MFSD2A, MGAT4A, MGAT4B, MGLL, MGP, MICAL2, MIER1, MIER3, MILR1, MKI67, MKKS, MLKL, MME, MMP1, MMP10, MMP12, MMP14, MMP19, MMP2, MMP28, MMP3, MMP7, MMP9, MMRN1, MMRN2, MMUT, MNDA, MOCS1, MOGAT2, MOXD1, MPC2, MPDZ, MPND, MPP7, MPST, MPZL3, MR1, MRC1, MRC2, MROH6, MRPL34, MRPL35, MS4A1, MS4A12, MS4A7, MS4A8, MSC, MSN, MSTO1, MT1A, MT1E, MT1F, MT1G, MT1M, MT1X, MTCL1, MTHFD1L, MTHFD2, MTM1, MTMR8, MTRES1, MUC1, MUC4, MUC5B, MVB12B, MX1, MX2, MXI1, MXRA5, MYBL2, MYCBP2, MYCT1, MYEOV, MYH10, MYLIP, MYO1A, MYO1B, MYO1D, MYO1F, MYO1G, MYO5A, MYORG, MZB1, NAAA, NAALADL1, NAALADL2, NABP1, NAMPT, NAPEPLD, NAT2, NBEAL1, NBEAL2, NBR1, NCBP2AS2, NCF1, NCF2, NCF4, NCK2, NCKAP1L, NCOA7, NDRG1, NDRG2, NDUFA2, NDUFA5, NDUFA6, NDUFB10, NDUFB5, NDUFB9, NDUFS1, NECTIN3, NEDD4L, NEO1, NEURL1, NFE2L3, NFKB2, NFKBIZ, NGEF, NHEJ1, NHERF1, NHSL1, NIBAN1, NID1, NID2, NIPAL1, NIPSNAP2, NIPSNAP3A, NLRC5, NLRP3, NMT2, NNMT, NNT, NOS2, NOTCH3, NPY1R, NR1I2, NR3C2, NR4A1, NR4A2, NR4A3, NR5A2, NR6A1, NRARP, NRCAM, NRG1, NRG4, NRIP1, NRP1, NRP2, NT5DC2, NTPCR, NTRK2, NUAK2, NUBPL, NUCB2, NUDT12, NUDT7, NUGGC, NUP188, NUP210, NUSAP1, NXN, NXPE1, NXPE2, NXPE3, NXPE4, OAF, OAS2, OAS3, OCLN, OCRL, OLFM1, OLFM4, OLFML2B, OLR1, OPHN1, OPN3, ORAI2, OSBPL1A, OSBPL3, OSM, OSMR, OTOP2, OTUB2, OVOL1, OVOL2, OXR1, P2RX5, P2RY1, P2RY10, P2RY13, P2RY14, P2RY8, PACS1, PACSIN2, PADI2, PAG1, PALMD, PALS1, PANK1, PANK3, PANX1, PAPLN, PAPPA, PAPSS2, PAQR5, PAQR8, PARP14, PARP15, PARP9, PARVG, PATJ, PBLD, PCCA, PCDH17, PCDH18, PCK1, PCK2, PCNX1, PCOLCE, PCSK5, PCSK6, PCTP, PDCD1LG2, PDCD4, PDE3A, PDE4B, PDE7A, PDGFRA, PDGFRB, PDHA1, PDIA4, PDK1, PDK2, PDK4, PDLIM7, PDPN, PDZK1, PDZK1IP1, PEA15, PECAM1, PECR, PER3, PET117, PEX11A, PEX19, PEX26, PFKFB2, PFKFB3, PFKP, PGAP3, PGCKA1, PGM1, PGM3, PGRMC1, PHGDH, PHLDA1, PHLDA2, PHLPP2, PHYH, PI3, PIAS3, PIGZ, PIK3AP1, PIK3CD, PIK3CG, PIK3R1, PIK3R3, PIK3R5, PIM2, PINK1, PIP4K2A, PIP4P2, PIP5K1B, PITPNC1, PKDCC, PKIB, PKM, PLA1A, PLA2G10, PLA2G12A, PLA2G12B, PLA2G2A, PLA2G7, PLA2R1, PLAT, PLAU, PLAUR, PLCB1, PLCB4, PLCD1, PLCD3, PLCE1, PLCG2, PLEK, PLEKHA2, PLEKHG2, PLEKHG6, PLEKHJ1, PLEKHO1, PLEKHO2, PLEKHS1, PLK2, PLK3, PLOD1, PLSCR4, PLTP, PLVAP, PLXDC1, PLXNA1, PLXNA2, PLXNC1, PLXND1, PMAIP1, PMEPA1, PML, PMM1, PMP22, PNP, PNPLA4, PODXL, POF1B, POFUT1, PON3, POSTN, POU2AF1, POU2AF2, PPARG, PPARGC1A, PPM1A, PPM1K, PPM1L, PPP1R14D, PPP1R16B, PPP1R18, PPP1R36, PPP1R3B, PPP2R3A, PRAF2, PRAG1, PRAP1, PRDM1, PRDX4, PRDX6, PRELID2, PREX1, PRF1, PRKACB, PRKAR2B, PRKCB, PRLR, PROC, PROCR, PROK2, PRR11, PRR15, PRR15L, PRR16, PRRX1, PRSS22, PRXL2A, PRXL2C, PSAT1, PSD3, PSMB9, PSME2, PTAFR, PTGDR, PTGDS, PTGES, PTGFR, PTGR1, PTGR2, PTGR3, PTGS2, PTK6, PTP4A3, PTPN13, PTPN21, PTPN7, PTPRC, PTPRCAP, PTPRF, PTPRM, PTPRO, PTPRR, PXDC1, PXDN, PXMP2, PXMP4, PYHIN1, QKI, RAB11FIP1, RAB17, RAB23, RAB29, RAB31, RAB34, RAB4A, RAB8B, RAC2, RAMP2, RAMP3, RAP1GAP, RAPGEF4, RAPGEFL1, RASA3, RASAL3, RASGRF2, RASGRP1, RASGRP3, RASSF2, RASSF5, RAVER2, RBKS, RBM24, RBM47, RBMS1, RBMS3, RBP2, RBPMS, RDH5, REG1A, REG1B, REG3A, REG4, REP15, RESF1, RETSAT, RFLNA, RFLNB, RFTN1, RFTN2, RFX5, RGCC, RGMB, RGS16, RGS5, RHBDF2, RHOH, RHOJ, RHOQ, RHOU, RIDA, RILPL2, RIMKLA, RIPK2, RIPOR1, RIPOR2, RMDN2, RMND5A, RND1, RNF122, RNF125, RNF128, RNF138, RNF14, RNF145, RNF152, RNF213, RNF24, RNF5, ROBO1, ROR2, RORA, RPL10L, RPL22L1, RPS6KA2, RPS6KA6, RRM2, RSPO3, RUMY2, RUNDC3B, RUNX1, RUNX2, S100A11, S100A12, S100A3, S100A4, S100A8, S100A9, S100B, S100P, S1PR1, SAA1, SAA2, SAA4, SACK1B, SACS, SAMD12, SAMD13, SAMD9L, SAMHD1, SAMSN1, SASH3, SATB2, SBNO2, SCD, SCIMP, SCN9A, SCNN1B, SCP2, SCPEP1, SCUBE2, SDC2, SDC3, SDF2L1, SDHB, SDHD, SDK1, SEC11C, SEC14L1, SEC22C, SEC24A, SEC24D, SECTM1, SELE, SELENBP1, SELENOM, SELL, SELP, SELPLG, SEMA3A, SEMA4A, SEMA4D, SEMA4G, SEMA5A, SEMA6A, SEMA6D, SEMA7A, SEPHS2, SERINC2, SERINC5, SERPINA1, SERPINA3, SERPINB3, SERPINB4, SERPINB5, SERPINB7, SERPINB8, SERPINB9, SERPINE1, SERPINE2, SERPINF1, SERPING1, SERPINH1, SERPINI1, SETD9, SFMBT2, SFRP2, SFXN3, SGCE, SGIP1, SGK2, SGMS1, SGTB, SH2D1A, SH3BGRL2, SH3BP5, SH3PXD2B, SHCBP1, SHROOM3, SIAE, SIPA1L2, SIPA1L3, SIRPB1, SIRPG, SKIL, SLA, SLAMF1, SLAMF6, SLAMF7, SLAMF8, SLC10A5, SLC11A1, SLC12A4, SLC13A2, SLC15A3, SLC16A1, SLC16A14, SLC16A4, SLC16A6, SLC16A9, SLC17A4, SLC17A9, SLC19A3, SLC1A1, SLC1A3, SLC1A4, SLC20A2, SLC22A23, SLC22A4, SLC22A5, SLC23A2, SLC25A20, SLC25A23, SLC25A34, SLC25A37, SLC25A4, SLC26A2, SLC26A3, SLC26A4, SLC27A4, SLC28A3, SLC29A1, SLC2A3, SLC30A10, SLC30A4, SLC35A3, SLC35D1, SLC35D2, SLC35F2, SLC35G1, SLC36A1, SLC37A2, SLC38A2, SLC38A5, SLC39A4, SLC39A5, SLC3A1, SLC41A1, SLC41A2, SLC43A3, SLC44A1, SLC44A3, SLC46A1, SLC4A11, SLC4A4, SLC51B, SLC52A3, SLC5A1, SLC60A1, SLC67A2, SLC6A14, SLC6A19, SLC6A20, SLC6A6, SLC7A1, SLC7A11, SLC7A5, SLC7A7, SLC9A2, SLC9A7, SLC9B2, SLCO1B3, SLCO3A1, SLCO4A1, SLFN11, SLFN12L, SLFN13, SLFN5, SMAP2, SMARCA1, SMIM14, SMOX, SMPD3, SMPDL3A, SMPDL3B, SNCAIP, SNX10, SNX30, SNX4, SOCS1, SOCS3, SOD2, SORBS1, SORBS2, SORD, SOWAHB, SP110, SP140, SPAG4, SPARC, SPARCL1, SPART, SPATS2, SPCS3, SPECC1L, SPHK1, SPHK2, SPI1, SPINK4, SPINT1, SPMIP4, SPNS2, SPOCK2, SPON2, SPP1, SPR, SPRR2A, SPRYD7, SPTLC3, SRD5A3, SRGAP2, SRGN, SRI, SRM, SRPX2, SSR4, SSTR1, ST3GAL1, ST3GAL2, ST3GAL5, ST6GAL2, ST8SIA4, STAP1, STAP2, STARD10, STARD4, STAT1, STAT2, STAT4, STAT5A, STBD1, STC1, STEAP4, STING1, STOM, STRADB, STRIP2, STS, STX11, STX19, STX2, STX3, STYK1, SUCLG1, SUCLG2, SULF1, SULT1A1, SULT1A2, SULT1B1, SVEP1, SWAP70, SYDE1, SYDE2, SYT11, SYT17, SYTL2, SYTL3, SYTL4, SYVN1, TACSTD2, TAGAP, TAP1, TAP2, TAPBP, TASL, TBXAS1, TCEA3, TCF4, TCIM, TCIRG1, TCN1, TDO2, TDP2, TEK, TENT5C, TESC, TESK2, TESPA1, TFAP2C, TFCP2L1, TFEC, TFPI, TFPI2, TGFA, TGFB1, TGFB2, TGFB3, TGFBI, TGFBR2, TGM2, THBD, THBS2, THEMIS2, THNSL1, THRA, THRB, THY1, TIE1, TIFA, TIGIT, TIMP1, TIMP3, TINAG, TLCD4, TLDC2, TLE2, TLN2, TLR1, TLR10, TLR2, TLR4, TLR6, TLR8, TM4SF1, TM4SF18, TM4SF5, TM6SF1, TM6SF2, TMC4, TMC5, TMCC3, TMCO1, TMED6, TMEM106A, TMEM119, TMEM120A, TMEM131L, TMEM141, TMEM144, TMEM14C, TMEM154, TMEM156, TMEM163, TMEM165, TMEM170A, TMEM171, TMEM192, TMEM204, TMEM220, TMEM236, TMEM254, TMEM37, TMEM38B, TMEM39A, TMEM45A, TMEM45B, TMEM59, TMEM63C, TMEM65, TMEM71, TMEM72, TMEM92, TMEM98, TMEM9B, TMIGD1, TMOD2, TMPRSS3, TMPRSS4, TMT1A, TMT1B, TMTC1, TNC, TNF, TNFAIP2, TNFAIP3, TNFAIP6, TNFAIP8, TNFRSF10B, TNFRSF11B, TNFRSF12A, TNFRSF17, TNFRSF1B, TNFRSF9, TNFSF13B, TNFSF15, TNFSF8, TNIP3, TNS4, TOM1L1, TPH1, TPK1, TPRG1, TPRG1L, TPRN, TPST1, TRABD2A, TRAF1, TRAF3IP3, TRAK2, TRAM2, TRAT1, TREH, TREM1, TRERF1, TRIB2, TRIM22, TRIM29, TRIM36, TRIM40, TRIP13, TRPA1, TRPM6, TRPS1, TRPV2, TSHZ1, TSHZ2, TSHZ3, TSPAN11, TSPAN18, TSPAN6, TSPAN7, TSPAN9, TST, TTC38, TTPA, TTYH3, TUBAL3, TUFT1, TYMP, TYROBP, UBASH3B, UBD, UBE2L6, UBE2S, UBL3, UCP2, UGDH, UGP2, UGT1A8, UGT2A3, UGT2B7, UGT8, UNC13D, UNC5B, UNC5CL, USH1C, USP2, USP30, USP54, VAV1, VAV2, VCAM1, VCAN, VDR, VIL1, VILL, VIM, VIPR1, VLDLR, VNN1, VNN2, VSIG1, VSIG10, VSIG2, VSNL1, VSTM2A, VWA1, VWF, WARS1, WAS, WASL, WDFY4, WDR54, WFS1, WIPF1, WNK4, WNT5A, WSCD1, WWC2, WWTR1, XAF1, XBP1, XDH, XK, XKR9, XPNPEP2, XPOT, XYLB, ZBP1, ZBTB10, ZBTB7C, ZC3H12A, ZCCHC14, ZDBF2, ZDHHC23, ZEB1, ZEB2, ZFP36, ZFPM2, ZG16, ZG16B, ZHX2, ZKSCAN1, ZNF124, ZNF215, ZNF267, ZNF350, ZNF385D, ZNF521, ZNF532, ZNF564, ZNF57, ZNF613, ZNF675, ZNF681, ZNF69, ZNF704, ZNF768, ZNF813, ZNF816, ZNF823, ZNF844, ZNF91, ZSWIM3, ZSWIM5, ZYX
Column: 41467_2018_7841_MOESM4_ESM.xlsx-GSE59071_UC_DE_and_GSEA-GSE59071_2190_differentially_expressed_genes_between_UC_and_Ctl_that_overlap_with_PROTECT
Caption: We defined a core rectal UC gene expression signature composed of 5296 genes (Fig. **1**)  Supplementary Data 1

Paper: PMC6318335 (part 4 of 4)
